Gene lists read by software from the paper's tables and supplementary files (Rummagene). Names were converted to human gene symbols, whatever the organism studied; row order is not kept.

Genes (8): CD40LG CD69 CD14 TNFRSF4 CD19 CD4 CD8A TNFRSF9
Column: v319.xml-Table_3-Membrane_Antibody

Paper: PMC10662678
